Paper: PMC11928809
Gene lists read by software from the paper's tables and supplementary files (Rummagene). Names were converted to human gene symbols, whatever the organism studied; row order is not kept.

Column: mmc2.docx-2-Gene_name
Genes (17): CRLF2, HDAC2, IL33R, IL17RB, GLCCI1, TBX21, FKBP5, IL7R, NFE2L2, NR3C1, RORC, ACTB, KLRB1, PTEN, GATA3, TSC22D3, HPRT1
